Paper: PMC8774438
Gene lists read by software from the paper's tables and supplementary files (Rummagene). Names were converted to human gene symbols, whatever the organism studied; row order is not kept.

Column: genes-13-00124.nxml--Mutation
Genes (7): ALOX12B, ERCC4, TGFB1, PTH1R, PLEKHM1, ARSB, CLCN7
